Paper: PMC11413970
Gene lists read by software from the paper's tables and supplementary files (Rummagene). Names were converted to human gene symbols, whatever the organism studied; row order is not kept.

Column: fncom-18-1388504.nxml-Table_2-Unnamed_7; fncom-18-1388504.nxml-Table_3-Gene
Genes (6): GLCE, PRPF8, CDK5RAP1, CAPRIN2, CHGB, POLR2A
